Source: Rummagene, which extracts columns of genes from supplementary tables. Genes are given as human symbols even where the study used another organism, and not in the table's order.

Genes (35): S100A3, KLF7, CA9, STC1, SLC16A1, TNFAIP3, GJA1, PGM2, CA12, MET, ENO1, TIPARP, LDLR, GPRC5A, LOXL2, KDELR3, PLAUR, CSRP2, ANLN, LDHA, ERO1A, SAT1, INSIG2, PFKFB3, KLF6, ISG20, ANXA2, HIF1A, HMOX1, SLCO4A1, IER3, DCN, CNIH4, ACKR3, HDAC9
Column: 41418_2025_1466_MOESM5_ESM.docx-0-Hypoxia

Genes (18): KIF20A, IER3, CTH, GALE, KDELR3, MET, ENO1, ERO1A, DCN, HMMR, PPP2CA, GSTO1, LDHA, PFKFB3, SLC35A3, ISG20, PGM2, STC1
Column: 41418_2025_1466_MOESM5_ESM.docx-0-Glycolysis-associated_metabolism

Paper: PMC12284152
